Paper: PMC11086901 (part 6 of 6)
Gene lists read by software from the paper's tables and supplementary files (Rummagene). Names were converted to human gene symbols, whatever the organism studied; row order is not kept.

Column: pbio.3002607.s034.xlsx-Synaptome_MSBB_C1vsC2-Unnamed_1
Genes (1156): REEP5, KCNAB1, LIN7C, PSMD10, DHRS7B, HSPB8, OXCT1, RPS9, S100A9, ATAD1, CCT8, NCALD, PSMC1, UBR4, RAB10, YWHAB, FH, ARNT, VCPIP1, PPP1CB, ETFDH, SLMAP, NBEA, FLII, RPL24, ALDH1L1, NDUFA12, PPP1R12A, DYNLL1, AGPAT5, NPM1, PRRT1, RPS19, FMN2, VDAC1, TSC1, NDUFB7, COPS3, AKT1, ABLIM2, CSNK2A1, DMXL2, ABI1, PFN2, FLNC, TWF1, LRRC7, RAB7A, DDR1, CDC42EP4, SAR1A, RACGAP1, LETM1, RABAC1, CYTH2, PDHB, ATP6V1H, ANXA7, CACNB4, DYNC1I1, ARF5, RPL12, EVL, SKIC3, ATP6V1A, CSNK1E, CISD1, APPL1, CDC42BPB, RPS8, ARPC2, SV2B, ALDH3A2, GRIA1, PDP1, TBC1D17, OMG, PCDHB6, ARHGEF2, PTPRD, SGIP1, RPS27A, ME3, DPYSL3, NME1, BIRC6, EXOC5, PLCG1, TMEM126A, FAM107A, PRPS1, CLASP2, GAPVD1, PCBP1, CNTN2, PLEK, STX6, AKAP5, TXNL1, WDR48, CYB5R1, ACLY, KIF20B, CHL1, SH3GL3, HSPB1, TMED3, OGDH, PAFAH1B1, SRPRB, MYO5A, UQCRH, AKT2, MTCH2, ACSL3, UPF1, PYGM, CCT2, ENO2, MTX2, CDC42BPA, STK38L, NDUFA7, CAPN1, CAMKV, GOT1, SKIC2, GNAI2, CAPZA1, RAB5A, ITFG1, RAB8B, RPL23, PRKDC, EEF1D, TJAP1, TOMM20, STX7, MYO1C, TLN1, NEO1, KIFAP3, GDAP1, EXOC6B, ADD1, SLC12A2, TRIM37, UBE2N, GAPDH, IARS2, CRYZ, LINGO1, KIAA0408, SHANK1, PHGDH, ANK2, RRBP1, TPP1, GNAQ, KCNMA1, TMEM65, FUS, AK5, CMPK1, NRAS, COL5A3, NRXN1, AP3M2, NDUFB8, PBXIP1, CDH13, IMPA1, PSMC3, RPL36, GNAI3, EIF4A2, GPR85, DBN1, ITSN2, LONP1, ATP8A1, SUCLG1, PHB1, CD47, TEX9, ARPC3, DPM1, PPIA, ALDOA, RPLP1, SORBS1, ABCB8, RGS17, PKN1, PLEC, SLC25A18, ACP1, TPT1, RGS8, CLIP2, DYNC1LI1, GIT1, FKBP1B, AMPH, SEC31A, PNPLA6, BCKDK, RPL5, CDKL5, ARHGEF9, VDAC2, MYH11, WWP1, RPL31, LMNB1, CBR1, RPLP0, MVP, TMEM132B, DMD, GNB5, CCNY, COX5A, ERC2, STRN4, PPM1E, ATP6V1E1, RAP1A, WASL, VAV2, SGTA, AP3S1, HSPA8, GPC1, PRKACB, SFXN1, HIP1, DPP10, RAB6B, PACS1, FGF2, ARPC1A, TPI1, XPO7, KRAS, STOML2, RAB11B, AGRN, SEC14L2, NLGN1, NFASC, PDE1A, KIF1A, SH3PXD2A, GNAO1, CCT6A, CMC1, RALA, MAPK8IP1, CLCN3, IQSEC1, SLC1A1, GRIN2A, STRAP, EXOC7, GRM7, UGP2, YWHAG, DAD1, HSPA4, DYNC1LI2, UBE2M, IRS1, DCLK1, ATP6V1B2, GRIN2D, RPS18, RAPGEF2, RPS15, RPL30, DTD1, SFXN5, PEBP1, LRPPRC, CAD, RAB13, EFHD2, LIPE, RHOG, GPD2, VPS29, ROCK1, AP1M1, TAGLN2, LLGL1, GNB2, FBXO41, UQCRC1, LMNA, HSDL1, RGS7, TUBB1, DDX5, AP1G1, USP15, GLG1, DCAKD, SYNJ1, ATP8A2, DDX6, GAK, TRIM32, EEF1A1, NAPB, STK39, IDH3A, DLGAP1, ADAM23, SLC25A4, ABCF3, DLG2, RAB3C, SCRIB, PAK1, CADPS, GPRC5B, CRIP2, GLUL, GRM1, TCP1, COX7A2L, NDUFA2, GSTM2, NDUFA10, JAKMIP2, NEGR1, RPL22, ABR, CSNK1D, MAPT, NDUFA6, ATP1B1, FN3K, RYR2, NDUFS1, RPS27L, OLA1, SIRPA, HECW2, CALCOCO1, G6PD, SYT1, CLTA, CCDC124, DLGAP4, AP2M1, ABCB1, DGKB, GRM5, NDUFA13, ATP1A2, APOOL, EPS15L1, GNB1, RABEP1, CIT, DGKZ, PSMA4, BRSK1, PPFIA2, C1QBP, RIN1, TSC2, DCLK2, FES, CD81, ZNF451, IQSEC3, KIF5A, ARFGEF2, FGD4, NDUFV2, OXR1, YWHAQ, PICALM, GABRA4, MACF1, FBXO31, RTN4, ACTR3, RPL3, CUL5, NIPSNAP1, RAB5B, IDH3B, PRKG2, VCAN, LIMCH1, FIS1, LRRC8A, RPS4X, DTNA, EPHA4, MAP7D1, RAB11FIP2, EPS15, EIF4G1, IDH2, RPL35, SNX4, HSD17B4, ANKRD24, CCT4, CASK, FXYD2, CDC42, HNRNPK, UBA1, NRCAM, SSR1, CLIP3, SLC4A3, TAGLN3, TPPP, GNB4, AKAP9, CDK5RAP3, MRAS, NDUFV3, NUDCD2, MSN, STX1B, JUP, PRKCB, GLS, NLGN3, UCHL1, GRIK2, RPN2, DOCK4, AUH, GAP43, HSPA12A, CACNG2, TRIM2, HIGD1A, SYNM, NDUFA5, FABP3, RPS13, SRPK2, UBE3C, GABBR1, RIMS2, CLTC, DSTN, PADI2, NDUFS2, CAMK2D, GNAI1, FASN, PGK1, EXOC1, SBF1, BRSK2, MYH9, CACNA2D3, GRIP1, HNRNPM, PGRMC1, GRIA4, RPS21, EPB41L3, RAP2C, ATP6V1G2, UBC, MAP4, SPHK2, LAP3, PAPLN, GNPAT, CALM1, CACNA2D1, RAN, NAPG, AP3B1, PICK1, AP3S2, HSP90B1, SCN1A, KCTD12, BAIAP2, NNT, GOLGA7B, STON2, SYN1, EPB41L1, SCIN, ARMC10, LGALS8, ATP6V1G1, TJP1, AK3, ACAT1, SESTD1, ELFN2, SOD2, TBC1D24, SV2C, AHCYL1, RPL19, SNAP47, CTBP1, LGI1, SLC25A22, COX6C, GDI2, TNIK, DAAM2, CNDP2, SUCLA2, SV2A, HSPA4L, PSMD1, USP9X, KIF5B, RAB2A, SACM1L, TTYH2, XRCC1, NLGN2, COXFA4, DSG1, RPL6, CHCHD3, RPS6, CAP2, VAPB, GLUD1, PLXNA3, RAB3GAP2, TUBA1A, FLNA, RPL10, RPL10A, USP14, SMARCA1, SLC25A1, UQCRQ, WDR37, SNX3, SEC24C, LDHB, BTBD17, OGT, PRODH, SNX6, ANKFY1, GPM6A, RAP1GDS1, PHLDB1, TSC22D4, POR, NUMBL, TAOK1, SLC25A12, KCTD8, SHC1, ALPL, COX4I1, NSF, TRAF3, VAC14, PIGK, SNAP25, WDR47, EHMT2, ATG16L1, G3BP2, PTPN23, LASP1, STXBP3, EXT2, CNTFR, DCTN3, DPYSL5, ATXN10, RANBP9, VEGFA, OPA1, PFN1, ACYP2, ATIC, DCTN4, RPL7A, TNPO1, VPS45, ARVCF, PTPRF, LMO7, GPR158, DBT, RPL38, WDR7, SYT3, CCT7, ALDH4A1, PRDX1, LANCL2, PDE4D, PFKL, AASDHPPT, TMOD2, AGL, SYNCRIP, CANX, IPO5, KALRN, PGM2L1, PTPRS, LSAMP, BEGAIN, ARID3B, INA, PURB, VPS53, MARK2, AFG3L2, FARSB, GNG12, BCAS1, RAB6A, GPSM1, NAP1L1, TAOK2, CPT1A, SYBU, GNA13, BAZ1B, RAB1B, GPRASP2, APP, BLVRB, RBX1, S100A13, ACTG2, EEA1, AP1B1, PSD3, MGST3, PABPC1, RPS16, FMNL3, KCNAB2, POP4, HOMER1, PDHX, EFR3A, LRSAM1, CRAT, FMNL1, CYRIA, ADAM22, ATP6V1D, CNTNAP2, APOD, ACTN3, RPS7, CACNB1, NCAN, TP53BP1, DYNLRB1, GRIN2B, ANXA1, CA1, SLC25A46, CSRP1, ARHGEF7, ABLIM3, SSBP1, RPS3A, RAC2, ANXA2, STX4, AIFM1, PEX11B, PGAM1, MARK1, DIRAS2, PDXK, TPM2, HNRNPA1, NOMO1, TRAPPC9, RPS3, ABLIM1, SDCBP, CSE1L, BIN1, RPS12, CNTN1, IGSF21, MAP2, FTH1, TM7SF2, AP3D1, MAPK8IP3, PLCB1, UBE2V2, GNAL, OGDHL, ATP1B2, VSNL1, S100A1, PPFIA4, VPS8, GAD1, SHANK3, RPS11, PARK7, PRKCA, TALDO1, WIPF2, MAPK3, HSPA2, STAT1, ATL2, GABRA1, SYNGAP1, RAB3GAP1, MAP1B, RAC1, DAB2IP, CCDC22, MTCH1, KCNQ2, OSCP1, KEL, DLGAP3, AGK, PLCD3, PKP4, ROGDI, KGD4, PRDX5, EXOC6, NRGN, LRRC40, SYP, KIF2A, DPYSL4, MYL6B, SYN3, LMTK3, RUFY3, PLCB4, AP2S1, SLK, DLG3, CDH4, MYCBP2, RPL14, VPS41, NPTN, RPL7, SNRPA1, ASPM, DBNL, VTA1, HDLBP, ASB7, ROCK2, KPNA1, BCAN, NPEPPS, TTC7B, GJA1, DNM1L, IPO7, VAT1, DOCK1, PPFIA1, SCD5, REPS2, ATP6V1C1, TPM4, CYLD, YWHAH, RTN1, ACTN4, OLFM2, PFKM, RPS5, LDHA, VTI1A, ENO3, CSNK2B, RPL9, NCAM2, SLC6A11, VPS26A, SCFD1, SHARPIN, ARHGAP23, SRC, MLF1, ACTN1, COASY, CPT2, SACS, PRMT5, OPCML, DUSP3, BAG3, RPL4, YWHAE, EXOC8, KCNA1, FXYD7, XYLT1, RHOT2, SEC23A, PDE4B, ACTR3B, SH3BGRL2, FAM81A, LANCL1, MYH14, RAB18, DYNC1I2, SCN2A, PRNP, AP1S1, CYC1, SH3GLB2, EXOC4, SOD1, TMEM33, KCTD16, PLCD1, ABI2, GNG7, ASTN2, HOOK3, EPN2, AKR1A1, DNAJC19, ACTR2, MARCKSL1, RIMS1, DNAJC11, VPS52, MPRIP, NF1, EHD4, SLC25A3, RPS6KB1, MYL6, DNM3, PRKAR2B, RAB4B, NCAM1, SRI, CFL2, USO1, RTN3, CAND1, PRR7, ABHD14B, STXBP2, SYNPO, FYN, MFF, NKIRAS1, CTNND2, MAOB, CRYM, ATP2A1, AZI2, CLU, AGAP2, AHNAK, SOX7, AGER, HARS2, ATAD3A, SNAP91, KIF21A, PIP5K1C, RAP2A, SH3GL2, CKAP5, DDRGK1, SNX5, CORO1B, SLC17A6, SCAMP3, GUCY1A2, AIFM3, RAB12, DPP3, ABCD1, PACSIN1, MDH1, NDRG2, RPS15A, ACSBG1, PRAF2, GFAP, RPN1, CSNK2A2, PDK1, DNAJC13, WDR6, SNCA, GK, PITPNA, EEF1B2, SNX2, AK1, WASF2, MAPK10, WDR91, CORO2B, NHERF2, GRIA2, RABGAP1L, ATP13A1, PRKCE, COX6B1, APC, COL1A1, RPL27, CST3, CALM2, GNA12, VPS4A, CCT3, CAPZA2, SYNGR2, UQCRFS1, HCN2, LMNB2, CPEB3, CLMN, GNA11, MAP2K7, VAPA, CDH10, MYO1F, SCCPDH, SH3GL1, TFAM, GGA3, NDUFB6, LYNX1, FAM171A1, ANXA11, PDLIM7, GABARAPL2, PCCA, XPO1, MAPK1, PRKACA, CNKSR2, CDK5, KIF3A, WNK1, HGS, ACSL6, PCBP2, BSG, CEND1, UQCRC2, TTYH1, EIF2S1, AMPD2, NCKAP1, AAK1, PTK2, CTNNB1, EHD1, PRKRA, DNAJC6, STXBP5, LRRC59, RPS25, CACNA2D2, RAB11A, BCR, PPP1R9A, DLAT, WNT10A, CYRIB, ACACA, PSMD2, RP2, MAP2K3, SPTBN1, MBP, SNAP29, UBE4A, NRXN3, MPP7, NEFL, AQP4, GSN, ATRX, CDKL2, ALCAM, PDIA3, PC, PPP1R9B, ACSL4, KANK2, CYCS, LZTS1, MINK1, DNM2, PALM, RAB3D, PEX5L, HAPLN1, ANXA6, SLC2A1, DMWD, PPP3CA, VPS35, NDUFA9, SNTA1, PLA2G4A, WFS1, COQ10B, PREX1, LCAT, STX12, NDUFS3, ARPC5L, RPS17, LIME1, VDAC3, ARF3, ARPC4, AGAP1, NDUFC2, SLC27A1, TOM1L2, ANK3, LY6H, PDK3, CCNG2, RUNX3, RHOT1, YWHAZ, CASKIN1, ARHGDIA, GLOD4, DCTN2, BAG2, EIF2AK2, HPCA, PPP3CB, ERLIN1, EIF4B, GRM3, RAPH1, ATP1A4, NDUFA8, BSN, RPS6KA3, HSPH1, LIN7A, RAB1A, PLEKHA1, RASGRF2, GRIN1, STXBP6, CAPN5, PLEKHA6, SAE1, CHCHD6, RRM1, ABCD3, COX5B, CACYBP, ANKS1B, MYO18A, PRICKLE2, BANF1, GSTK1, GSTO1, EIF3C, PLXNA1, GPHN, PPP2CA, PDE10A, PLXNA2, KIAA1217, ARHGAP1, EXOC2, TBK1, IQSEC2, DNAJA2, PDHA1, MTDH, PSMD14, GRIA3, RAB14, IQGAP1, MOG, F2RL3, TRAPPC3, VCP, RASAL2, EIF4E, DES, CTTN, UQCRB, PCMT1, FSCN1, PDCD6IP, CC2D1A, WDR89, AGAP3, ATL1, STRN, GRB2, PIK3CA, CRIPT, RTN4RL2, ATP2B1, INF2, TBCD, PRKAR1A, LRP1, SYT7, GNG2, ATP6V0A1, GRID2, SPECC1, WASF1, HSPA9, HSD17B12, COG3, ICA1, HIP1R, SYN2, GSK3B, CCT5, RAB21, RPS14, TUBA1B, RPS27, MAP3K12, CALB2, DDX1

Column: pbio.3002607.s034.xlsx-Synaptome_ROSMAP_C1vsCO-Unnamed_1
Genes (652): UBL4A, NCKAP1L, KIF5B, STXBP5, ALDH1A1, GDF7, PTK2B, GDI2, DNAJC6, CLIP3, CHL1, CALM1, ACTR2, NGEF, SNAP91, JAKMIP2, CAMKK2, MGST3, DHRS7B, BASP1, DNM1L, MYO1D, CNTNAP2, SYN3, PRKG1, F2RL3, AQP4, MYH10, LRRTM1, GDAP1L1, GOT2, ITSN1, ATP2B3, ACTN2, DYNC1LI1, LRPPRC, PHACTR1, CCT6A, NDUFA9, SYN1, TUBA4A, CALM2, HIGD1A, GNAO1, HPCA, MARK2, MYO1E, SEC23A, AGAP1, DCTN3, ITFG1, ATP1A1, OLFM1, DAB2IP, RANBP9, PCMT1, RIMBP2, ARF3, CDC42, PICK1, FARSA, VSNL1, SYP, GDAP1, LMNB1, APP, DOCK1, HARS2, CYCS, PRKAR2A, SYT17, STX12, ARPC5L, ACTG1, SLC32A1, KGD4, NDUFB4, NAP1L4, TBCB, WDR89, CCNY, PADI2, IDH3G, APOO, KIF5C, VCPIP1, RAB4B, CDC42BPA, ACP1, USP5, DCTN4, NRXN1, NAPA, SYT1, SHC1, HECW1, DOC2A, GRIN2A, AGL, AGK, SSR1, MPRIP, ATP4A, GIT1, TOM1L2, STX1B, LCAT, ATAD1, ATXN10, SYNGR3, ATP6V1B2, RAB5A, MAP2, DNM3, AKR1C1, GABRA4, MPP7, ENO3, AMPD2, NAPG, MTCH2, PRNP, PDE10A, GNG2, SNCA, WDR91, PGRMC1, LLGL1, AKAP5, KALRN, SYNM, PPIA, NDUFS1, GNA14, YES1, ROCK1, KTN1, ATP8A1, CACNG2, RIMS1, RPL17, TPM2, STX4, VPS45, MRAS, SIRT2, SYNCRIP, UBE2N, GLS, TMEM33, DUSP10, AUH, MAP3K12, HSPA4L, EIF4G1, PSMD10, PAK1, MBP, PRKCG, CAMK2A, ADAM23, ABCD1, BCAN, VDAC2, HDLBP, SCN1A, RAB37, CALM3, MTX2, MTHFD1L, NUMBL, PIP4K2B, PRKACA, KIAA1549, RASGRF2, NAPB, IPO5, OGDHL, SCFD1, EVL, PRKAR2B, KIAA0513, PYGM, GNA12, TBC1D17, ZWINT, DPYSL3, RPS21, SLC6A17, EIF4A2, MLF1, TEX9, ATP6V1G2, SHANK2, FMNL3, VDAC3, ATP6V1D, SUCLA2, SLMAP, AKR1C2, DUSP4, PIGK, PACSIN2, CSRP1, YWHAG, MAPK8IP3, DNAJA2, SLC25A4, KRAS, YWHAZ, PRKACB, HSPA2, ARF5, GRM7, GDI1, DDOST, LANCL2, FMNL2, ARF1, RAB7A, MARK1, TUBA1B, ANXA6, CLIP2, TUBB3, PKP4, RAB12, YWHAE, TLN1, MAOB, VCAN, LGALS8, COG3, PFKM, AKAP9, AP2A1, PPFIA1, PREX1, CDK5, PDE11A, SLC25A18, CISD1, GNG3, ACBD5, SLC30A3, MYO1C, VGF, NKIRAS1, COX7A2L, RHOB, NDUFB6, PNKD, RAB3A, PPM1E, RFTN1, MPP1, HSP90AB1, HSPA12A, SH3PXD2A, COL5A3, OXR1, SOD1, SAR1A, AHCYL1, GRIA4, UQCRH, FIBP, ATP6V1E1, APOD, SLC25A12, MYO5C, VPS29, AKR1A1, CAND2, CPLX2, ATP6V1G1, OMG, ENAH, GPHN, PFN2, DYNC1I1, KANK2, NCALD, HIP1R, GK, GNAI2, DLAT, DIP2B, CLTC, GLOD4, SHMT2, RGS7, NPM1, CLTA, SLC17A6, CD47, RPN1, PHYHIP, FLII, ATP2A2, ATP6V1C1, SND1, SYT5, NME1, RPLP0, ME3, CHCHD6, TOMM20, FAM171A1, SLC25A46, PFKP, ERC1, CYTH3, SSBP1, PAPLN, GPRASP2, GABRA1, SV2A, PPP2CA, SPTBN1, TUBA1A, KCNAB2, ACOT7, YWHAH, ATRX, INA, NDUFC2, RUFY3, PDP1, FH, EPB41L3, TBC1D24, RALA, STXBP6, LAP3, KCNQ2, ACTN4, STXBP1, FAM81A, CAP2, RAB3C, RASAL2, LRRC7, OSCP1, GPRIN1, SH3GL2, SEC31A, RABEP1, SPIRE1, RAB2B, CRKL, RPH3A, SGSM1, TLN2, CTNND2, UCHL1, GNA11, NDUFA10, SV2B, ARHGEF9, GNAS, PACSIN1, C3, SYN2, IMPA1, SLC25A3, TBK1, SPTAN1, DDX1, GNB5, PPP1R7, COX6B1, QDPR, VCP, SERPINE2, ABI1, GOT1, ARID3B, MTHFD1, DNM2, MDH1, SFXN3, VDAC1, SOD2, EZR, EPX, ATL1, NDEL1, KRT5, FBXO2, CUL5, CYRIA, COXFA4, PRKAR1A, SLC17A7, DLGAP1, NRCAM, VTA1, WASF1, REPS2, DOCK5, OPCML, LRRC40, SFXN1, ASTN1, UBE2V2, PLCG1, RHOG, PSMD14, AASDHPPT, KIF3A, CKMT1B, EEF1A2, AP3B2, RTN3, ICAM5, MPO, PIP4K2A, SCCPDH, NSF, GRB2, COX6C, SH3BGRL2, ARRB1, ATG16L1, SAE1, CCDC127, SCRN1, AK1, CD59, SIPA1L1, LMO7, WNK1, CNTN2, DPM1, C1QBP, ALDH5A1, MCCC2, S100A4, WDR7, RPL31, CAPZA1, PTPN5, PAFAH1B1, CAMKK1, MAP2K1, GRIK2, NPTN, SLC27A1, RAC2, RDX, PRKCE, WASL, HIP1, ARHGAP26, USP14, GPI, DLGAP2, ITSN2, RUNX3, PURA, WDR47, L1CAM, TALDO1, TUBB2B, JUP, CDK5R1, AZI2, CNTNAP1, PPP1CC, GRIA2, DTD1, TRIM9, SFXN5, RAF1, GPM6A, PRKDC, ATL2, OLA1, NEO1, WIPF2, PHB2, CRYM, HCK, MVP, GSTO1, ARPC3, NDUFA5, AP1S1, EXOC1, SCRIB, CKAP5, KCTD8, SYNJ1, DBNL, ACTB, USP15, KIF5A, C1QC, NHERF2, PIN1, HAPLN1, BDH1, DLG3, ARHGAP21, RAB18, GAP43, NRXN3, FRYL, TPM3, EXOC6, DGKB, GNAZ, GNG7, AMPH, NME2, ACSL4, ATP6V1A, AP2M1, ABCF3, GAD1, COPS3, PARP1, PDK3, DPP10, RAB11A, FARSB, DOCK3, KIAA1217, AIFM3, RTN4, TRIM37, ACTR3B, DIRAS1, PNPLA6, TSG101, MDH2, ATP2B2, FXYD6, SFPQ, VAT1, DSTN, CACNA2D3, SYBU, DLG1, PPFIA2, EXOC8, CDK5RAP3, SNRPA1, PDCD6IP, LIMCH1, DNAJC19, KCNAB1, BAZ1B, DDX6, ATP6V1H, REEP5, HNRNPM, DCTN2, COQ10B, ENO2, VPS35, UGP2, PDE1A, TOMM34, FAM107A, EPHA4, PEX11B, ALDOA, TRAP1, HPCAL1, IQGAP1, UNC13A, NDRG2, GRIA3, SNAP25, AP3S2, TUBB2A, PRDX2, DNM1, OLFM2, PKN1, ANXA7, CAPZB, ADAM22, RAP1GDS1, NEFL, ATP6V1E2, IMMT, RAB6A, CAV1, HOMER3, NDUFS3, DLD, MECR, CLMN, DIRAS2, GPR158, DYNC1I2, RAN, RAB2A, TAGLN3, CCT8, CRMP1, NIPSNAP1, CCT6B, DPYSL5, HSP90B1, DCLK1, MAGEF1, RTN1, LASP1, CACNG3, SOX4, CS, MAP2K7, DYNC1LI2, SF3B2, AP2S1, DMXL2, COX5A, NRN1, CYRIB, PPP3CB, CAMK2D, BCAS1, HMOX2, SERPINA3, RAP1A, CACNA2D1, KIFAP3, ICA1, PDHX, NRGN, SNX27, SV2C, UQCRC2, TMOD1, OXCT1, SYNJ2, ATP1B2, NDUFA2, TPD52L1, VAMP1, AK5, SLC12A5, OPA1, MAP4, ATP1B1, FABP5, ARMC10, DAAM2

Column: pbio.3002607.s034.xlsx-Synaptome_ROSMAP_C1vsC2-Unnamed_1
Genes (607): SLC25A3, CDC42, GDAP1, HPCAL1, CAMKV, IQSEC3, VCPIP1, CCT8, UBE2N, PCMT1, LMO7, EEF1A2, AP3S1, SERPINA3, WASL, DSTN, EHD3, RPS16, MPRIP, TXNL1, MAP3K12, CALM2, ENAH, MAP2K7, CAMKK2, SLC25A18, ATP6V1E1, NCKIPSD, RTN4RL2, PC, GABRA4, TRIM37, CCT2, ARHGEF9, DCTN2, CACNB3, MDH1, NRXN3, ATP8A2, THY1, NEFL, ACTB, PKP4, GNAI2, RAF1, OLA1, LCAT, COX7A2L, AMPH, ENDOG, RABGAP1L, PPP1R7, MAP4, CRYM, PDE4D, SV2C, TBC1D17, RAB11A, RUFY3, SLC6A17, SOD2, MTCH2, SCRN1, CTNND2, NDUFS3, XYLT1, AKR1C1, NDRG1, REPS2, OGDH, RAB7A, ACOT7, PHACTR1, PLCG1, NRN1, KIFAP3, APP, PPIA, VPS33A, RALA, SYT1, ADAM23, UQCRC2, RAP1GDS1, LIMCH1, CSE1L, CAMK2A, AIFM3, MECR, LGALS8, FAM81A, SGSM1, RPS6, TOLLIP, COX6B1, FARSA, CS, COX6C, ALPL, CLIP2, FXYD6, PLCD3, PPP3CB, ALDOA, NCALD, SLC25A12, SUCLG1, MLF2, PPM1E, KRAS, MARK1, SSBP1, GOT2, IMPA1, NEO1, SFXN1, SYN1, NDRG2, CDK5R1, RPS5, EPB41L3, ACSL4, NDUFA9, PSMA4, SHANK2, NHERF2, ATP6V1G1, ABLIM2, OLFM2, CNTNAP1, C1QBP, VDAC1, PGRMC1, CDH4, VSNL1, CLTC, CAMKK1, NPM1, GNB5, ATP2B2, WASF2, NSF, CDK5RAP3, AP2A1, PACSIN2, DNAJC6, GDAP1L1, ITSN2, SLC32A1, PRNP, COX4I1, GRM7, ABCD1, COQ10B, TUBB2A, CALM1, FRYL, CACNA2D1, COX5A, ATP6V1C1, CCNY, NGEF, NAP1L4, OGDHL, TMEM33, OPCML, OXR1, AKAP5, SPTBN1, SLC12A5, KIAA1217, SLMAP, ACTN1, NOMO1, ATL2, MGST3, CRMP1, ACTR3B, FABP3, FH, EFHD2, AVPI1, PRKCE, ACTN2, WDR47, VAMP1, PLEKHA1, KCTD8, GLOD4, ATP1A1, PEX11B, SCCPDH, MADD, DNM3, YWHAH, ATP6V1D, ARPC5L, DNM1, SYNM, RAB2A, BAZ1B, TBCB, PMVK, FMNL3, TPM3, TTC7B, PDCD6IP, MYO1C, ADAM22, RAB4B, DYNC1I1, RAB3A, MBP, CFL1, GIT1, VPS35, DLGAP2, DDX1, ATG16L1, STXBP5, RIMBP2, CIT, SNCA, SV2B, RAB2B, GRB2, ATL1, CKMT1B, EVL, GK, PLD3, VDAC3, KCNAB2, NAPG, MPO, RAB6A, HECW1, TLN2, KCNQ2, MFN2, ATP6V1F, AP3B2, CYRIB, ANXA7, STXBP6, BDH1, PFN2, RBX1, KRT5, GRIA4, GPM6A, DOCK1, VCAN, PTK2B, UBE2V2, GPR158, CDK5, MYO5A, CISD1, SFN, NME1, EIF4A2, ADD2, NEFH, UNC13A, COPS3, WASF1, ATP6V1B2, CRTAC1, TOMM34, OLFM1, SYNGR3, RPS6KA3, RGS6, CD47, AP2M1, NDUFC2, TBC1D24, GPI, PDK3, KALRN, AK1, UCHL1, PACSIN1, ANK1, CAND2, GNG3, CALM3, BASP1, TPT1, AKAP9, GRM1, SYN2, ARPC1A, AGK, PDE1A, EEF1A1, AP1G1, FIBP, SLC3A2, PNKD, NDUFB4, PDHX, ACTG1, ATP6V0C, NDUFA2, PREX1, ICAM5, CBLN1, FABP5, CPLX2, DIRAS2, EXOC8, SLC30A3, TRIO, DNAJC19, MPP1, DCLK1, PDPK1, TRAP1, DNAJA2, ARRB1, ERC1, BCAS1, KGD4, PIN1, GNA12, TAGLN3, MAOB, SYT3, GPRASP2, MFF, KIF5B, AUH, RAB6B, DYNLL1, MPP7, DGKB, VPS29, PAK1, TLN1, ACP1, ABCB1, GRIK2, RTN1, RPL11, SH3BGRL2, CPEB3, RTN3, MDH2, SYT2, CTBP1, ICA1, FUS, ATXN10, DAAM2, SFXN3, ME3, ROCK1, GLS, LYNX1, PTPRF, DNM1L, AP2S1, ATP6V1H, MTX2, GDF7, ITSN1, STX1B, REEP5, SH3GL2, ARHGAP26, WNK1, CLTA, ARF5, CHL1, APOO, ATP4A, HCK, MAP6, SNAP29, PHYHIP, MYH11, DLGAP1, PRKCG, RPL12, DTD1, CYCS, CYTH3, LASP1, IQSEC2, CACNG3, ZWINT, PDP1, MAPK8IP3, DOCK3, KIAA1549, DYNC1LI2, TMOD1, RPN1, SACS, CPT2, HIP1, AASDHPPT, PRDX5, NDUFA8, NAPB, GLG1, ACYP2, SLC25A4, SOD1, PRKACA, COX5B, RPS3, CEND1, BRSK1, DYNC1LI1, COXFA4, DNAJB1, EIF4G1, GPRIN1, GNAO1, GSTO1, KCNAB1, GNAS, MRAS, KIAA0513, HSPA8, RAB12, SH3PXD2A, TUBB3, ATP8A1, SFXN5, PSMD14, SLC17A6, AKT2, HSPA12A, KCTD16, LRRC7, GRM3, DOCK9, C3, TUBA4A, SYT5, MYL6B, DOC2A, STXBP1, EPB41L1, TACC1, GABRA1, CNTFR, GRIA1, CDC42BPB, ABCF3, NRGN, GRIN2A, YWHAG, KCNA1, PLXNA4, RPS12, NDEL1, USP5, NDUFA5, RABEP1, WIPF2, PRKACB, PURA, KTN1, IDH3G, TPM2, TPM1, HPCA, LRRC40, DPYSL3, NCDN, QDPR, ANXA6, IMMT, EXOC1, GNG2, DES, AK5, SIPA1L1, INA, YWHAZ, GNG7, GAP43, ACTN4, NDUFB6, GOT1, ATP2B3, YWHAE, EPHA4, DPP10, CAMK2D, LRRC8A, HSPA1A, VTA1, NAPA, RAB3C, SNTA1, SLC17A7, SYP, HMOX2, PPP2CA, PRUNE2, HDLBP, PPP3CA, DBT, PTPN5, LMTK2, PPFIA1, ATP2A1, DNAJA1, UQCRH, KIF3A, WDR7, ARPC3, SLC27A1, HIGD1A, RAB18, OPA1, NEFM, ARF1, SNAP91, PARP1, S100A1, GAD1, ENO2, KANK2, CCT6A, PRDX2, FLOT1, ACTL6B, FARSB, RGS7, SNAP25, DLG3, CLIP3, SCN1A, ATAD1, NPTN, RPH3A, PYGM, DMXL2, SV2A, RPL31, KLC2, PPFIA4, CAP2, LRRTM1, SNRPA1, MAP2, CADPS, ATP6V1A, TBK1, NRXN1, CDKL2, SEC31A, HOMER3, SYBU, CNTNAP2, GDI1, CAV1, FAM107A, CTNNB1, GRIA3, SEC23A, OMG, FYN, GPHN, SYNJ1, L1CAM, MAPRE3, CYRIA, VAT1, TOMM20, TSG101, ATP6V1G2, CORO2B, MAGEF1, UQCRC1, ERLIN1, ITFG1, APOL2, RANBP9, ATP2B4, WDR91, PRKAR2B, NKIRAS1, ARF3, SUCLA2, LIN7B, TUBA1B, EXOC4, OXCT1, SOX4, DPM1, SORBS2, RPS21, PIGK, OSCP1, SPTAN1, MAP2K1, CACNA2D3, ATP1B1, DDR1

Column: pbio.3002607.s037.xlsx-PPI_Hub_Proteins-S14_Data_List_of_protein-protein_interaction_PPI_hub_proteins_from_pathways_analysis
Genes (158): ABL1, MAP3K14, MEPCE, TNFRSF1A, RUVBL2, RAF1, HGS, KAT5, GRIN1, ARRB1, HSPA1A, MAP1LC3A, CSNK2A1, PPP2CA, RPS27A, GRB2, PPP1CA, HDAC4, SHC1, MAPK3, PAK1, CASP3, GSK3B, MTOR, NCK1, HSPA8, GRIN2B, PTK2, BCL2, IRS1, MAPK9, CDH1, YWHAH, GABARAP, IL7R, EPB41, MAPK10, YWHAZ, ATM, ACTB, MCC, CDC42, ARRB2, AGO2, RUVBL1, ESR1, CSNK2A2, SRC, HSP90AB1, SNCA, TAF9, FYN, PRKCZ, MAPK14, NFKBIA, CALM1, PIK3CA, SFN, PLCG2, RPS6KA3, SYK, INSR, APC, EEF1G, VHL, SMURF2, YWHAE, GNAI3, MAPK8, FLNA, DNM1, CDK2, MAP1LC3B, ITGB1, BRCA1, MYC, CAMK2A, TGFBR1, PRKDC, PRKACA, AKT1, CBL, YWHAG, GABARAPL1, CHUK, DYNLL1, VIM, JUN, MAP3K3, NFKB1, HSP90AA1, SLC2A4, LCK, AGO1, ACTA1, PLCG1, UBC, HNRNPK, IKBKG, NR3C1, ERBB2, SMAD3, STAT1, SRRM2, MAP3K1, PTPN11, CRK, AR, PRKCE, MAP3K7, MAPK1, DLG4, ACTG1, MAPK13, CTNNB1, H2AX, APP, CDK5, VCL, YWHAB, PRKCA, PRKCB, NPM1, YWHAQ, EIF1B, SMAD2, CSNK1E, PRKCD, RELA, JAK2, PIK3R1, SQSTM1, HNRNPA1, EGFR, EEF1A1, RAC1, PPP2R1A, IKBKE, GABARAPL2, PRKACB, TRAF6, IKBKB, CCT2, TUBB, LYN, SMAD4, CALM3, RHOA, PRKAB1, BTK, IGF1R, MDM2, NEDD4, HSPA5, PDGFRB, CAV1, CLTC, CDK1
